Gene lists read by software from the paper's tables and supplementary files (Rummagene). Names were converted to human gene symbols, whatever the organism studied; row order is not kept.

Genes (13): MT-CO1, IDH2, MT-CO2, SOD1, ENO2, MT-CO3, MDH1, SOD2, MT-ATP6, CYC1, SLC5A5, ACO1, POT1
Column: ACEL-16-994-s003.xlsx-list_of_all_genes_checked-Unnamed_1
Caption: Table S2 The list of genes with their transcript levels measured by qPCR in this study and used primers  Click here for additional data file

Paper: PMC5595670
